Paper: PMC6318854
Gene lists read by software from the paper's tables and supplementary files (Rummagene). Names were converted to human gene symbols, whatever the organism studied; row order is not kept.

Column: 12920_2018_466_MOESM3_ESM.xlsx-Sheet1-Unnamed_4
Caption: may be influenced by SNPs with East Asian minor allele frequency (MAF) over 1% [**3**]  Table S1. Overlapped SNPs of the sPTB-associated DMPs covered by the 450 K BeadChip. Overlapped known SNPs of the sPTB-associated DMPs covered by the 450 K BeadChip, with minor allele frequencies among East Asian, European (Caucasian), and African populations. (XLSX 11 kb)
Genes (6): ARID3A, IGF2BP1, NCOR2, PRR5L, ZNF775, PLCH1

Column: 12920_2018_Article_466.nxml--Gene
Caption: CpG sites in placenta were associated with sPTB (p < 0.05). Only one site (cg**2**)  Significant differential methylated sites in placenta and cord bloodRP11-466 L17.1THEMIS2/VIL1PLCH1RP11-244 K5.4ZNF775FAM125BGALNT18PRR5LRAPGEF3NCOR2PITPNM2SMG6IGF2BP1LOC100996291LOC400655ARID3ACDC25BITGB2FAM207A
Genes (16): NCOR2, MVB12B, RAPGEF3, THEMIS2, IGF2BP1, SMG6, PLCH1, CDC25B, ITGB2, PITPNM2, GALNT18, VIL1, SLX9, ARID3A, PRR5L, ZNF775
